Source: Rummagene, which extracts columns of genes from supplementary tables. Genes are given as human symbols even where the study used another organism, and not in the table's order.

Genes (5): MT-CO2, RUNX2, BMP2, IL6, GAPDH
Column: v1.xml-Table_1-Product_Name

Paper: PMC13608208
